Gene lists read by software from the paper's tables and supplementary files (Rummagene). Names were converted to human gene symbols, whatever the organism studied; row order is not kept.

Genes (5): FN1, TIMP1, COL1A1, MMP9, GAPDH
Column: 12872_2025_Article_4517.nxml-Table_1-Gene

Paper: PMC11783835
